Source: Rummagene, which extracts columns of genes from supplementary tables. Genes are given as human symbols even where the study used another organism, and not in the table's order.

Genes (5): COL1A1, GAPDH, HDAC2, IL6, STAT3
Column: 12887_2025_5635_MOESM6_ESM.docx-2-Antibody

Paper: PMC11992845
